Source: Rummagene, which extracts columns of genes from supplementary tables. Genes are given as human symbols even where the study used another organism, and not in the table's order.

Genes (300): ABCA7 ABI3 ACTR1B ADAM10 ADAM17 ADAMTS4 ADCY2 ADD3 ADO AFF1 AKAP6 ALG12 ALMS1 ANK3 ANKS1B AP3B2 APH1B APOE APP ARHGAP44 ASXL3 ATXN1 ATXN7 BACH2 BATF BBX BCL11B BIN1 BIN3 BLNK BRIP1 BST1 C5orf24 C9orf72 CAB39L CACNA1C CACNA1I CACNB2 CALN1 CAMK2D CASS4 CD19 CD2AP CD33 CD47 CD58 CHRNA5 CHRNB1 CHST12 CIMAP1B CLCN3 CLU CNOT1 CNTN4 COX7C CR1 CREB3L1 CRLS1 CSMD1 CSTPP1 CTNNA2 CTNND1 CTSH CUL3 CUL4A CUL9 CYP7B1 CYRIB DCC DGKI DLG2 DNAH17 DOC2A DOCK2 DPP4 DYRK1A ECHDC3 EFNA5 ELOVL7 EPDR1 EPHA1 EPN2 EPS15L1 ERBB2 ERBB4 ERGIC1 ESPN ETV7 EVI5 EXOC4 FADS2 FAM47E-STBD1 FBRSL1 FCGR2A FERMT2 FGF20 FKBP2 FOXP1 FURIN FUT9 FYN G2E3 GABBR2 GALC GALNT10 GALNT2 GATAD2A GBF1 GCH1 GMEB1 GPM6A GPNMB GRAMD1B GRB2 GRN HDAC5 HIP1R HOMER2 HS3ST5 ICA1 IKZF3 IL34 IL7R IMMP2L INAVA INPP5D IQANK1 IQCK IRF3 ITGA8 ITIH1 ITPKB JADE2 JAZF1 KANSL1 KAT8 KCNB1 KCNG2 KCNIP3 KIF5A KLF12 KRTCAP2 LCORL LETM2 LILRB2 LINC02210-CRHR1 LMAN2L MAD1L1 MAF MAIP1 MALT1 MAP4K4 MAP7D1 MAPK1 MCCC1 MED12L MERTK METTL15 MEX3C MINDY2 MIPOL1 MOBP MPHOSPH9 MS4A6A MTHFR MYBPC3 MYO15A MYT1L NCF4 NCK2 NEGR1 NEK1 NLRC5 NOD2 NT5C2 NUCKS1 NUF2 OPCML OS9 OSBPL2 PACS1 PAK6 PAM PC PCCB PCDH7 PCDHA1 PCGF3 PHGDH PICALM PILRA PLCG2 PLCH2 PLCL1 PLEC PLEKHA1 PLXNA4 PLXNC1 PPDPF PPIP5K1 PPP1R13B PPP1R16B PRDM7 PRKD3 PRXL2B PSMD6 PTK2B PTPRT PUS10 QPCT R3HDM2 RASGEF1C RBCK1 RBM26 RBMS3 RERE RETREG3 RGS6 RHOH RIMS1 RPL13 RPS6KL1 RTN4RL1 RUNX3 SAE1 SCAF11 SCIMP SCN2A SEC61G SEPTIN3 SETD1A SF3B1 SFMBT1 SH2B3 SH3GL2 SHARPIN SIGLEC11 SLC24A4 SLC25A17 SLC2A4RG SLC4A4 SLC9A8 SLCO6A1 SNAP91 SNORC SNX1 SORCS3 SORL1 SPDYE3 SPG7 SPI1 SPPL2A SPPL2B SPTSSB SRPK2 SSBP2 STAG1 STARD9 STAT3 STK39 STK4 SYNE1 SYT17 TAOK2 TBC1D15 TBC1D5 TBX6 TCF4 TIMMDC1 TMEM106B TMEM175 TNFSF14 TNIP1 TNIP3 TOX2 TPCN1 TRANK1 TREM2 TRIM14 TSPAN14 TSPOAP1 TXK TXNRD1 UBAP2 UMAD1 UNC13A UNC5CL VAMP4 VANGL2 VMP1 VPS45 WDR12 WDR81 WFDC12 ZC3HAV1 ZDHHC2 ZNF592 ZNF664 ZNF823 ZSWIM6
Column: media-2.xlsx-Table9_COLOC-Unnamed_2

Genes (1072): AAAS ABCA7 ABCB9 ABHD12B ACO2 ACP2 ACSF3 ACTR1B ACTR5 ACYP1 ADAM10 ADAM17 ADCK5 ADCY8 AGAP5 AGFG2 AGO4 AIG1 AKTIP ALDH6A1 ALG12 ALMS1 ALPK3 AMFR ANKRD16 ANKRD23 ANKRD36 ANKRD42 ANKRD44 ANKS1B ANO6 ANXA5 AP1M1 AP3B2 AP3S2 AP4M1 AP5B1 APC2 APH1B APOBR APOC2 APP AREL1 ARFGEF3 ARHGAP1 ARHGAP30 ARHGAP44 ARID5B ARL3 ARL6IP1 ARMH1 ARRDC2 AS3MT ASH2L ASPHD1 ASXL3 ATAD3A ATG13 ATG14 ATG16L1 ATP10B ATP10D ATP5F1B ATP5MC1 ATP6V0A2 ATXN2 ATXN2L AXIN1 B3GNT4 B9D1 BAD BAG4 BAIAP2L2 BBIP1 BBX BCL11B BCL7C BCL9L BCLAF1 BDNF BECN1 BIN1 BIN3 BLNK BMP1 BMPR2 BOLA2 BOP1 BRCA1 BRI3BP BRPF3 BTBD1 C15orf40 C19orf25 C1QTNF4 C6orf89 CA11 CA8 CABCOCO1 CACNA1B CACNA1C CACNA1I CACNB2 CALN1 CAMK2D CAMK2G CAMLG CARF CASP2 CASS4 CATSPER2 CC2D2A CCAR2 CCDC134 CCDC158 CCDC24 CCDC43 CCDC6 CCDC62 CCDC92 CCNK CCS CD14 CD2AP CD2BP2 CD33 CD38 CD47 CD55 CDADC1 CDC123 CDC27 CDC7 CDIPT CDK10 CDK2AP1 CEBPB CEBPZ CEBPZOS CELF1 CFAP74 CHD7 CHGA CHMP1A CHRNE CHST12 CIAO1 CIAO2A CIRBP CKAP5 CLASP2 CLCN3 CLEC11A CLEC19A CLN3 CLP1 CLPTM1 CLRN1 CLTA CLU CNIH2 CNKSR1 CNNM4 CNOT1 CNOT11 CNOT12 CNOT7 CNPY4 CNTN4 CNTNAP1 COA8 COL20A1 COMMD8 COPA COPE CORO1A CPLX1 CPSF7 CR1 CRCP CREG2 CRELD2 CRLF1 CRLS1 CRTC1 CSMD1 CSRNP3 CSTPP1 CTF1 CTNNA2 CTNND1 CTSH CUEDC2 CUL3 CUL9 CYP27C1 CYP2D6 CYP7B1 CYTH1 DAGLA DCC DCLK3 DDB2 DDHD2 DEDD DEF8 DEMA1 DENR DESI1 DGAT1 DGKQ DGKZ DHX37 DLEU7 DLG2 DLGAP5 DMPK DMTN DNAH10 DNAJA4 DNAJC18 DNAJC7 DNPH1 DOC2A DOCK2 DPM3 DPYD DRC4 DYRK1A DYRK3 EFCAB13 EFEMP2 EFNA5 EGFR EIF1 EIF2AK4 EIF2B2 EIF3C EIF3D EIF3G ELK4 ELL ELOVL7 ELP3 EMC8 ENTPD5 EP400 EPDR1 EPHX1 EPHX2 EPM2AIP1 EPN2 EPOR ERBB2 ERBB4 ERCC8 ERGIC1 ERV3-1 ESR1 EXD3 EXOC4 EXOC7 EZH1 FADS2 FAHD2A FAM111A FAM114A2 FAM117B FAM151B FAM174C FAM47E FAM89B FANCA FAR1 FAU FBRS FBXL20 FBXO2 FBXO6 FBXW11 FCER1G FCF1 FCGR2C FCHSD1 FERMT2 FES FGF11 FGF20 FGFR1 FGFRL1 FIZ1 FKBP10 FLRT1 FLVCR2 FMNL1 FNBP4 FOS FOSL1 FOXN3 FOXO3B FOXP1 FRMD5 FTCDNL1 FTL FURIN FUS FUT9 FYN G2E3 G6PC3 GALNS GALNT10 GALNT3 GANC GATAD2A GCAT GCH1 GCSH GDF15 GDI2 GDPD3 GFAP GFPT1 GFPT2 GIGYF2 GIN1 GJD2 GLB1L2 GLCCI1 GLYATL2 GMEB1 GMPR GNE GNG2 GNL3 GOLGA4 GOLGA6L4 GOLGA6L9 GPATCH8 GPBP1 GPM6A GPNMB GPR141 GPR65 GPRC5B GRAPL GRB2 GRN GSDMB GSTK1 GTF3C3 GYS1 HAPLN4 HARBI1 HAT1 HCFC2 HDAC2 HDAC3 HDAC5 HDGFL3 HERC1 HIBADH HIP1R HIPK2 HIRIP3 HPD HR HS3ST5 HSD17B1 HSPD1 HYCC1 HYI HYKK IAH1 ICA1L IFT52 IFT57 IFT80 IGSF10 IGSF3 IGSF9B IK IKBIP IL34 IL36R IL7 IMPG2 INAVA INO80 INO80E INPP5D INTS12 INTS2 IPO11 IQANK1 IQCE IQCK IRF3 ISYNA1 ITGA2B ITGA8 ITGAX ITGB1BP1 ITPK1 ITPKB ITPRIPL1 JAK3 JAZF1 JPT1 JRK KANSL3 KAT5 KAT8 KCNB1 KCNG2 KCNIP3 KCNJ3 KCNK4 KCNQ5 KCNS1 KCTD13 KIAA2013 KIF21B KIF5A KLF12 KLHDC9 KLHL21 KLHL26 KLHL7 KMT2E KMT5A KMT5C KNOP1 KNTC1 KPNB1 KRABD5 KTN1 KXD1 L2HGDH LAMTOR4 LAT LCMT2 LCORL LETM2 LIG1 LILRB2 LIN9 LLGL1 LMAN1 LMAN2L LMF2 LPXN LRP4 LRRC14 LRRC24 LRRC25 LRRC37A LRRC37A2 LRRC43 LRRN3 LSAMP LSM1 LSM14B LSM7 LTBP3 LUZP2 LYSET LZTR1 MADD MAEA MAF1 MAL MALSU1 MAP1S MAP3K11 MAP4K4 MAP6D1 MAPK1IP1L MAPK3 MAPRE2 MAST3 MAU2 MBD3 MBLAC2 MBOAT7 MCCC1 MCHR1 MDK MED1 MED10 MED12L MED13 MED19 METAP2 MEX3C MFAP3 MFAP3L MGAT1 MGAT3 MICALL2 MICU3 MIEF2 MINDY2 MIPOL1 MKS1 MLH1 MLX MLXIP MOB3B MOBP MOV10L1 MPHOSPH9 MPP2 MRAP2 MRE11 MROH1 MRPL11 MRPS23 MRPS5 MRPS7 MS4A4E MSL1 MTCH2 MTCL3 MTHFS MTMR4 MTRF1L MTRFR MVB12A MVD MVP MYBBP1A MYBPC3 MYO15A MYO1C MYRF MYRIP MYT1L NAA25 NAGA NAV1 NBEAL1 NCAPD3 NCK2 NDFIP2 NDRG4 NDUFA13 NDUFA2 NDUFA6 NDUFAF7 NDUFB3 NDUFS2 NDUFS3 NEGR1 NEK4 NELFA NENF NFATC2IP NFE2L1 NGEF NHERF2 NHSL1 NIN NKAIN4 NMD3 NME8 NMI NMT2 NOL12 NOL9 NOS1AP NOSIP NPEPPS NPIPB6 NPM3 NR1H2 NRG2 NRXN2 NSF NT5C2 NT5DC2 NT5DC3 NTM NUP153 NUP160 NUP42 NYAP2 OARD1 OCEL1 OGFOD2 OSBPL2 OSBPL3 OSBPL7 OTUD7B P2RY12 P2RY14 P3H4 PACC1 PACS1 PAGR1 PAIP2 PAK6 PAM PARK7 PARP10 PBRM1 PBX1 PBX4 PC PCBD2 PCCB PCDH7 PCDHA1 PCDHA10 PCDHB5 PCDHGA3 PCDHGA6 PCDHGC3 PCGF3 PCGF5 PCNA PDCD4 PDE6D PDE8A PDIA3 PDLIM2 PEX13 PEX19 PEX7 PGAM5 PGAP3 PGBD5 PGPEP1 PGS1 PHACTR2 PHF21A PHF5A PHLDB3 PICALM PIGT PIK3R2 PILRA PITPNM2 PLAAT3 PLCB2 PLCH2 PLCL1 PLCL2 PLEKHA1 PLEKHA2 PLEKHH3 PLEKHO1 PLPP5 PLPPR2 PLXNA4 PLXNB2 PODXL POFUT4 POLL POLR2A POLR2G PPARGC1A PPCS PPIF PPIL1 PPIP5K2 PPM1E PPM1M PPP1CC PPP1R13B PPP1R15A PPP1R16B PPP2CA PPP2R3A PPP2R5A PPP3CB PPP3CC PPP6R2 PPTC7 PRKCZ PRKD3 PRLR PRMT1 PROM2 PRRT2 PRSS3 PSMA4 PSMC3 PSMD6 PTK2B PTK7 PTMA PTN PTOV1 PTPMT1 PTPRF PTPRJ PTPRR PTPRT PTPRU PTRH2 PYGL QPCT QPRT R3HDM2 R3HDM4 RAB11FIP3 RAB21 RAB29 RAB5B RAB8B RABEP1 RABEP2 RAD51B RAE1 RAMAC RANBP3 RANGRF RAPGEFL1 RASA1 RASA3 RASGEF1C RBCK1 RBM14 RBM26 RBM47 RBM4B RBMS3 RBX1 RCBTB1 RCC1 RCOR2 RELA RERE RETREG3 RFLNA RFT1 RFTN2 RGS6 RHOH RHPN1 RIMS1 RIN3 RIPOR3 RITA1 RMDN3 RNASEH2C RNF38 RNF40 RNFT1 RNPS1 RO60 RORA RPA1 RPL23 RPL27 RPL8 RPRD2 RPRML RPS15A RPS17 RPS6KB1 RPS6KL1 RPS9 RPSA RTN4RL1 RUNDC1 RUNX3 RUSC2 SAP130 SAP30L SAR1B SAXO4 SBNO1 SCAF1 SCARA3 SCFD1 SCIMP SCRIB SEC22B SELENOO SENP7 SEPHS2 SERHL2 SERPINF1 SERPINF2 SESN2 SETD6 SETDB1 SETDB2 SEZ6L2 SF1 SF3B1 SF3B5 SFR1 SFTPD SGF29 SH2B1 SH2B3 SH2D7 SH3GL2 SH3GL3 SH3RF1 SHARPIN SHISA7 SHISA8 SHMT1 SHMT2 SIGLEC11 SKA2 SKI SKIC8 SLC13A3 SLC24A4 SLC25A17 SLC25A21 SLC25A38 SLC25A45 SLC29A2 SLC2A4RG SLC33A2 SLC35H1 SLC39A13 SLC45A1 SLC4A10 SLC4A7 SLC6A16 SLCO4C1 SMARCA4 SMG6 SMIM45 SMU1 SNAP91 SNORC SNRPD2 SNX19 SOCS4 SORBS3 SORCS3 SORL1 SPARCL1 SPATA2 SPATA2L SPATA33 SPATS2L SPCS1 SPG11 SPI1 SPIRE2 SPNS3 SPPL2A SPTBN2 SPTSSB SRA1 SREBF2 SRF SRPK1 SRPK2 SRR SRRT SSBP4 ST3GAL3 STAC2 STAG3 STAM STAMBP STARD3 STAT2 STAT3 STIMATE STK39 STMN2 STMN3 STRC STX1B STX4 SUCNR1 SULT1A1 SULT1A2 SYNPR SYS1 SYT12 SYT17 SZT2 TAB1 TAF6 TAOK2 TBC1D10B TBC1D30 TBC1D5 TBC1D9B TBK1 TBKBP1 TBL3 TBX6 TCAP TCEA2 TDRD7 TECPR2 TEF THOC7 THSD7A TIMELESS TIMM29 TIMMDC1 TIPE1 TIPE3 TLR9 TM7SF2 TMA16 TMC7 TMED2 TMED3 TMEM109 TMEM120B TMEM131 TMEM135 TMEM219 TMEM259 TMEM271 TMEM62 TMX1 TNFAIP2 TNFRSF13C TNFRSF14 TNIP1 TNPO2 TNPO3 TOMM40 TOX TOX2 TOX3 TP53 TP53BP1 TPCN1 TPGS1 TPRKB TPST1 TRABD TRAF7 TRANK1 TRAPPC1 TRAPPC14 TRAPPC3 TRAPPC6A TREM1 TRIM14 TRIM35 TRIM9 TRMT112 TRPM4 TRPM7 TRPT1 TRRAP TSEN34 TSPAN14 TSPAN31 TSR1 TSR3 TTLL1 TUBG2 TUBGCP4 TUBGCP6 TUFM TXNDC15 TXNL1 TYW5 UBAP1 UBE2B UBE2R2 UBP1 UBR2 UFC1 UFM1 UNC13A UNC50 UPF1 USP21 USP54 USP6NL VAMP4 VANGL2 VASP VAT1 VEGFB VKORC1 VMP1 VPS13D VPS37B VPS37C VPS45 VPS51 VPS9D1 VTI1B WBP1L WBP2 WBP2NL WDHD1 WDR12 WDR73 WDR76 WDR81 WWOX XPNPEP3 XPO7 XPOT YIPF2 YJEFN3 YLPM1 YPEL1 YPEL3 YPEL4 YY1 ZBED4 ZBTB2 ZBTB39 ZBTB4 ZBTB48 ZC2HC1A ZC3H3 ZCCHC8 ZDHHC5 ZFC3H1 ZFTRAF1 ZFYVE21 ZKSCAN1 ZMAT2 ZNF112 ZNF117 ZNF138 ZNF180 ZNF202 ZNF232 ZNF234 ZNF235 ZNF273 ZNF276 ZNF281 ZNF285 ZNF34 ZNF385C ZNF394 ZNF425 ZNF426 ZNF45 ZNF506 ZNF517 ZNF557 ZNF561 ZNF629 ZNF646 ZNF652 ZNF653 ZNF664 ZNF668 ZNF688 ZNF689 ZNF7 ZNF707 ZNF737 ZNF747 ZNF778 ZNF785 ZNF823 ZNHIT2 ZSCAN2 ZSCAN21 ZSCAN29 ZSWIM6 ZSWIM8 ZYX ZZEF1
Column: media-2.xlsx-Table9_COLOC-Unnamed_6

Genes (1071): AAAS ABCA7 ABCB9 ABHD12B ACO2 ACP2 ACSF3 ACTR1B ACTR5 ACYP1 ADAM10 ADAM17 ADCK5 ADCY8 AGAP5 AGFG2 AGO4 AIG1 AKTIP ALDH6A1 ALG12 ALMS1 ALPK3 AMFR ANKRD16 ANKRD23 ANKRD36 ANKRD42 ANKRD44 ANKS1B ANO6 ANXA5 AP1M1 AP3B2 AP3S2 AP4M1 AP5B1 APC2 APH1B APOBR APOC2 APP AREL1 ARFGEF3 ARHGAP1 ARHGAP30 ARHGAP44 ARID5B ARL3 ARL6IP1 ARMH1 ARRDC2 AS3MT ASH2L ASPHD1 ASXL3 ATAD3A ATG13 ATG14 ATG16L1 ATP10B ATP10D ATP5F1B ATP5MC1 ATP6V0A2 ATXN2 ATXN2L AXIN1 B3GNT4 B9D1 BAD BAG4 BAIAP2L2 BBIP1 BBX BCL11B BCL7C BCL9L BCLAF1 BDNF BECN1 BIN1 BIN3 BLNK BMP1 BMPR2 BOLA2 BOP1 BRCA1 BRI3BP BRPF3 BTBD1 C15orf40 C19orf25 C1QTNF4 C6orf89 CA11 CA8 CABCOCO1 CACNA1B CACNA1C CACNA1I CACNB2 CALN1 CAMK2D CAMK2G CAMLG CARF CASP2 CASS4 CATSPER2 CC2D2A CCAR2 CCDC134 CCDC158 CCDC24 CCDC43 CCDC6 CCDC62 CCDC92 CCNK CCS CD14 CD2AP CD2BP2 CD33 CD38 CD47 CD55 CDADC1 CDC123 CDC27 CDC7 CDIPT CDK10 CDK2AP1 CEBPB CEBPZ CEBPZOS CELF1 CFAP74 CHD7 CHGA CHMP1A CHRNE CHST12 CIAO1 CIAO2A CIRBP CKAP5 CLASP2 CLCN3 CLEC11A CLEC19A CLN3 CLP1 CLPTM1 CLRN1 CLTA CLU CNIH2 CNKSR1 CNNM4 CNOT1 CNOT11 CNOT12 CNOT7 CNPY4 CNTN4 CNTNAP1 COA8 COL20A1 COMMD8 COPA COPE CORO1A CPLX1 CPSF7 CR1 CRCP CREG2 CRELD2 CRLF1 CRLS1 CRTC1 CSMD1 CSRNP3 CSTPP1 CTF1 CTNNA2 CTNND1 CTSH CUEDC2 CUL3 CUL9 CYP27C1 CYP2D6 CYP7B1 CYTH1 DAGLA DCC DCLK3 DDB2 DDHD2 DEDD DEF8 DEMA1 DENR DESI1 DGAT1 DGKQ DGKZ DHX37 DLEU7 DLG2 DLGAP5 DMPK DMTN DNAH10 DNAJA4 DNAJC18 DNAJC7 DNPH1 DOC2A DOCK2 DPM3 DPYD DRC4 DYRK1A DYRK3 EFCAB13 EFEMP2 EFL1 EFNA5 EGFR EIF1 EIF2AK4 EIF2B2 EIF3C EIF3D EIF3G ELK4 ELL ELOVL7 ELP3 EMC8 ENTPD5 EP400 EPDR1 EPHX1 EPHX2 EPM2AIP1 EPN2 EPOR ERBB2 ERBB4 ERCC8 ERGIC1 ERV3-1 ESR1 EXD3 EXOC4 EXOC7 EZH1 FADS2 FAHD2A FAM111A FAM114A2 FAM117B FAM151B FAM174C FAM47E FAM89B FANCA FAR1 FAU FBRS FBXL20 FBXO2 FBXO6 FBXW11 FCER1G FCF1 FCHSD1 FERMT2 FES FGF11 FGF20 FGFR1 FGFRL1 FIZ1 FKBP10 FLRT1 FLVCR2 FMNL1 FNBP4 FOS FOSL1 FOXN3 FOXO3B FOXP1 FRMD5 FTCDNL1 FTL FURIN FUS FUT9 FYN G2E3 G6PC3 GALNS GALNT10 GALNT3 GANC GATAD2A GCAT GCH1 GCSH GDF15 GDI2 GDPD3 GFAP GFPT1 GFPT2 GIGYF2 GIN1 GJD2 GLB1L2 GLCCI1 GLOD4 GLYATL2 GMEB1 GMPR GNE GNG2 GNL3 GOLGA4 GOLGA6L4 GOLGA6L9 GPATCH8 GPBP1 GPM6A GPNMB GPR141 GPR65 GPRC5B GRAPL GRB2 GRN GSDMB GSTK1 GTF3C3 GYS1 HAPLN4 HARBI1 HAT1 HCFC2 HDAC2 HDAC3 HDAC5 HDGFL3 HERC1 HIBADH HIP1R HIPK2 HIRIP3 HR HS3ST5 HSD17B1 HSPD1 HYCC1 HYI HYKK IAH1 ICA1L IFT52 IFT57 IFT80 IGSF10 IGSF3 IGSF9B IK IKBIP IL34 IL36R IL7 IMPG2 INAVA INO80 INO80E INPP5D INTS12 INTS2 IPO11 IQANK1 IQCE IQCK IRF3 ISYNA1 ITGA2B ITGA8 ITGAX ITGB1BP1 ITPK1 ITPKB ITPRIPL1 JAK3 JAZF1 JPT1 JRK KANSL3 KAT5 KAT8 KCNB1 KCNG2 KCNIP3 KCNJ3 KCNK4 KCNQ5 KCNS1 KCTD13 KIAA2013 KIF21B KIF5A KLF12 KLHDC9 KLHL21 KLHL26 KLHL7 KMT2E KMT5A KMT5C KNOP1 KNTC1 KPNB1 KRABD5 KTN1 KXD1 L2HGDH LAMTOR4 LAT LCMT2 LCORL LETM2 LIG1 LILRB2 LIN9 LLGL1 LMAN1 LMAN2L LMF2 LPXN LRP4 LRRC14 LRRC24 LRRC25 LRRC37A LRRC37A2 LRRC43 LRRN3 LSAMP LSM1 LSM14B LSM7 LTBP3 LUZP2 LYSET LZTR1 MADD MAEA MAF1 MAIP1 MAL MALSU1 MAP1S MAP3K11 MAP4K4 MAP6D1 MAPK1IP1L MAPK3 MAPRE2 MAST3 MAU2 MBD3 MBLAC2 MBOAT7 MCCC1 MCHR1 MDK MED1 MED10 MED12L MED13 MED19 METAP2 MEX3C MFAP3 MFAP3L MGAT1 MGAT3 MICALL2 MICU3 MIEF2 MINDY2 MIPOL1 MKS1 MLH1 MLX MLXIP MOB3B MOBP MOV10L1 MPHOSPH9 MPP2 MRAP2 MRE11 MROH1 MRPL11 MRPS23 MRPS5 MRPS7 MS4A4E MSL1 MTCH2 MTCL3 MTHFS MTMR4 MTRF1L MTRFR MVB12A MVD MVP MYBBP1A MYBPC3 MYO15A MYO1C MYRF MYRIP MYT1L NAA25 NAGA NAV1 NBEAL1 NCAPD3 NCK2 NDFIP2 NDRG4 NDUFA13 NDUFA2 NDUFA6 NDUFAF7 NDUFB3 NDUFS2 NDUFS3 NEGR1 NEK4 NELFA NENF NFATC2IP NFE2L1 NGEF NHERF2 NHSL1 NIN NKAIN4 NMD3 NME8 NMI NMT2 NOL12 NOL9 NOS1AP NOSIP NPEPPS NPIPB12 NPIPB6 NPM3 NR1H2 NRG2 NRXN2 NSF NT5C2 NT5DC2 NT5DC3 NTM NUP153 NUP160 NUP42 NYAP2 OARD1 OCEL1 OGFOD2 OSBPL2 OSBPL3 OSBPL7 OTUD7B P2RY12 P2RY14 P3H4 PACC1 PACS1 PAGR1 PAIP2 PAM PARK7 PARP10 PBRM1 PBX1 PBX4 PC PCBD2 PCCB PCDH7 PCDHA1 PCDHA10 PCDHB5 PCDHGA3 PCDHGA6 PCDHGC3 PCGF3 PCGF5 PCNA PDCD4 PDE6D PDE8A PDIA3 PDLIM2 PEX13 PEX19 PEX7 PGAM5 PGAP3 PGBD5 PGPEP1 PGS1 PHACTR2 PHF21A PHF5A PHLDB3 PICALM PIGT PIK3R2 PILRA PITPNM2 PLAAT3 PLCB2 PLCH2 PLCL1 PLCL2 PLEKHA1 PLEKHA2 PLEKHH3 PLEKHO1 PLPP5 PLPPR2 PLXNA4 PLXNB2 PODXL POFUT4 POLL POLR2A POLR2G PPARGC1A PPCS PPIF PPIL1 PPIP5K2 PPM1E PPM1M PPP1CC PPP1R13B PPP1R15A PPP1R16B PPP2CA PPP2R3A PPP2R5A PPP3CB PPP3CC PPP6R2 PPTC7 PRKCZ PRKD3 PRLR PRMT1 PROM2 PRRT2 PRSS3 PSMA4 PSMC3 PSMD6 PTK2B PTK7 PTMA PTN PTOV1 PTPMT1 PTPRF PTPRJ PTPRR PTPRT PTPRU PTRH2 PYGL QPCT QPRT R3HDM2 R3HDM4 RAB11FIP3 RAB21 RAB29 RAB5B RAB8B RABEP1 RABEP2 RAD51B RAE1 RAMAC RANBP3 RANGRF RAPGEFL1 RASA1 RASA3 RASGEF1C RBCK1 RBM14 RBM26 RBM47 RBM4B RBMS3 RBX1 RCBTB1 RCC1 RCOR2 RELA RERE RETREG3 RFT1 RFTN2 RGS6 RHOH RHPN1 RIMS1 RIN3 RIPOR3 RITA1 RMDN3 RNASEH2C RNF38 RNF40 RNFT1 RNPS1 RO60 RORA RPA1 RPL23 RPL27 RPL8 RPRD2 RPRML RPS15A RPS17 RPS6KB1 RPS6KL1 RPS9 RPSA RTN4RL1 RUNDC1 RUNX3 RUSC2 SAP130 SAP30L SAR1B SAXO4 SBNO1 SCAF1 SCARA3 SCFD1 SCIMP SCRIB SEC22B SELENOO SENP7 SEPHS2 SERHL2 SERPINF1 SERPINF2 SESN2 SETD6 SETDB1 SETDB2 SEZ6L2 SF1 SF3B1 SF3B5 SFR1 SFTPD SGF29 SH2B1 SH2B3 SH2D7 SH3GL2 SH3GL3 SH3RF1 SHARPIN SHISA7 SHISA8 SHMT1 SHMT2 SIGLEC11 SKA2 SKI SKIC8 SLC13A3 SLC24A4 SLC25A17 SLC25A21 SLC25A38 SLC25A45 SLC29A2 SLC2A4RG SLC33A2 SLC35H1 SLC39A13 SLC45A1 SLC4A10 SLC4A7 SLC6A16 SLCO4C1 SMARCA4 SMG6 SMIM45 SMU1 SNAP91 SNORC SNRPD2 SNX19 SOCS4 SORBS3 SORCS3 SORL1 SPARCL1 SPATA2 SPATA2L SPATA33 SPATS2L SPCS1 SPG11 SPI1 SPIRE2 SPNS3 SPPL2A SPTBN2 SPTSSB SRA1 SREBF2 SRF SRPK1 SRPK2 SRR SRRT SSBP4 ST3GAL3 STAC2 STAG3 STAM STAMBP STARD3 STAT2 STAT3 STIMATE STK39 STMN2 STMN3 STRC STX1B STX4 SUCNR1 SULT1A1 SULT1A2 SYNPR SYS1 SYT12 SYT17 SZT2 TAB1 TAF6 TAOK2 TBC1D10B TBC1D30 TBC1D5 TBC1D9B TBK1 TBKBP1 TBL3 TBX6 TCAP TCEA2 TDRD7 TECPR2 TEF THOC7 THSD7A TIMELESS TIMM29 TIMMDC1 TIPE1 TIPE3 TLR9 TM7SF2 TMA16 TMC7 TMED2 TMED3 TMEM109 TMEM120B TMEM131 TMEM135 TMEM219 TMEM259 TMEM271 TMEM62 TMX1 TNFAIP2 TNFRSF13C TNFRSF14 TNIP1 TNPO2 TNPO3 TOMM40 TOX TOX2 TOX3 TP53 TP53BP1 TPCN1 TPGS1 TPRKB TPST1 TRABD TRAF7 TRANK1 TRAPPC1 TRAPPC14 TRAPPC3 TRAPPC6A TREM1 TRIM14 TRIM35 TRIM9 TRMT112 TRPM4 TRPM7 TRPT1 TRRAP TSEN34 TSPAN14 TSPAN31 TSR1 TSR3 TTLL1 TUBG2 TUBGCP4 TUBGCP6 TUFM TXNDC15 TXNL1 TYW5 UBAP1 UBE2B UBE2R2 UBP1 UBR2 UFC1 UFM1 UNC13A UNC50 UPF1 USP21 USP54 USP6NL VAMP4 VANGL2 VASP VAT1 VEGFB VKORC1 VMP1 VPS13D VPS37B VPS37C VPS45 VPS51 VPS9D1 VTI1B WBP1L WBP2 WBP2NL WDHD1 WDR12 WDR73 WDR76 WDR81 WWOX XPNPEP3 XPO7 XPOT YIPF2 YJEFN3 YLPM1 YPEL1 YPEL3 YPEL4 YY1 ZBED4 ZBTB2 ZBTB39 ZBTB4 ZBTB48 ZC2HC1A ZC3H3 ZCCHC8 ZDHHC5 ZFC3H1 ZFTRAF1 ZFYVE21 ZKSCAN1 ZMAT2 ZNF112 ZNF138 ZNF180 ZNF202 ZNF232 ZNF234 ZNF235 ZNF273 ZNF276 ZNF281 ZNF285 ZNF34 ZNF385C ZNF394 ZNF425 ZNF426 ZNF45 ZNF506 ZNF517 ZNF557 ZNF561 ZNF629 ZNF646 ZNF652 ZNF653 ZNF664 ZNF668 ZNF688 ZNF689 ZNF7 ZNF707 ZNF737 ZNF747 ZNF778 ZNF785 ZNF823 ZNHIT2 ZSCAN2 ZSCAN21 ZSCAN29 ZSWIM6 ZSWIM8 ZYX ZZEF1
Column: media-2.xlsx-Table9_COLOC-Unnamed_7

Genes (291): ABCA7 ABI3 ACTR1B ADAM10 ADAM17 ADAMTS4 ADCY2 ADD3 ADO AFF1 AKAP6 ALG12 ALMS1 ANK3 ANKS1B AP3B2 APH1B APOE APP ARHGAP44 ASXL3 ATXN1 ATXN7 BATF BBX BCL11B BIN1 BIN3 BLNK BRIP1 BST1 C5orf24 C9orf72 CAB39L CACNA1C CACNA1I CACNB2 CALN1 CAMK2D CASS4 CD19 CD2AP CD33 CD47 CD58 CHRNA5 CHRNB1 CHST12 CIMAP1B CLCN3 CLU CNOT1 CNTN4 COX7C CR1 CREB3L1 CRLS1 CSMD1 CSTPP1 CTNNA2 CTNND1 CTSH CUL3 CUL4A CUL9 CYP7B1 CYRIB DCC DGKI DLG2 DNAH17 DOC2A DOCK2 DPP4 DYRK1A ECHDC3 EFNA5 ELOVL7 EPDR1 EPHA1 EPN2 EPS15L1 ERBB2 ERBB4 ERGIC1 ESPN ETV7 EXOC4 FADS2 FAM47E-STBD1 FBRSL1 FCGR2A FERMT2 FGF20 FKBP2 FOXP1 FURIN FUT9 FYN G2E3 GABBR2 GALC GALNT10 GALNT2 GATAD2A GBF1 GCH1 GMEB1 GPM6A GPNMB GRAMD1B GRB2 GRN HDAC5 HIP1R HOMER2 HS3ST5 ICA1 IKZF3 IL34 IL7R IMMP2L INAVA INPP5D IQANK1 IQCK IRF3 ITGA8 ITIH1 ITPKB JAZF1 KANSL1 KAT8 KCNB1 KCNG2 KCNIP3 KLF12 LCORL LETM2 LILRB2 LINC02210-CRHR1 LMAN2L MAD1L1 MAF MAIP1 MALT1 MAP4K4 MAP7D1 MAPK1 MCCC1 MED12L MERTK METTL15 MEX3C MINDY2 MIPOL1 MOBP MPHOSPH9 MS4A6A MTHFR MYBPC3 MYO15A MYT1L NCF4 NCK2 NEGR1 NEK1 NLRC5 NOD2 NT5C2 NUCKS1 NUF2 OPCML OS9 OSBPL2 PACS1 PAK6 PAM PC PCCB PCDH7 PCDHA1 PCGF3 PHGDH PICALM PILRA PLCG2 PLCH2 PLCL1 PLEC PLEKHA1 PLXNA4 PLXNC1 PPDPF PPIP5K1 PPP1R13B PPP1R16B PRDM7 PRKD3 PRXL2B PSMD6 PTK2B PTPRT PUS10 QPCT R3HDM2 RASGEF1C RBCK1 RBM26 RBMS3 RERE RETREG3 RGS6 RHOH RIMS1 RPL13 RPS6KL1 RTN4RL1 RUNX3 SAE1 SCAF11 SCIMP SCN2A SEC61G SEPTIN3 SETD1A SF3B1 SFMBT1 SH3GL2 SHARPIN SIGLEC11 SLC24A4 SLC25A17 SLC2A4RG SLC4A4 SLC9A8 SLCO6A1 SNAP91 SNORC SNX1 SORCS3 SORL1 SPDYE3 SPG7 SPI1 SPPL2A SPPL2B SPTSSB SRPK2 SSBP2 STAG1 STARD9 STAT3 STK39 SYNE1 SYT17 TAOK2 TBC1D15 TBC1D5 TBX6 TCF4 TIMMDC1 TMEM106B TMEM175 TNFSF14 TNIP1 TNIP3 TPCN1 TRANK1 TREM2 TSPAN14 TSPOAP1 TXK TXNRD1 UBAP2 UMAD1 UNC13A UNC5CL VAMP4 VANGL2 VMP1 VPS45 WDR12 WDR81 WFDC12 ZC3HAV1 ZDHHC2 ZNF592 ZNF664 ZNF823 ZSWIM6
Column: media-2.xlsx-Table10_MR-Unnamed_2

Genes (910): ABCA7 ABCB9 ABHD12B ACP2 ACTR1B ACTR5 ACYP1 ADAM10 ADAM17 ADCK5 ADCY8 AGAP5 AGFG2 AIG1 AKTIP ALDH6A1 ALG12 ALMS1 AMFR ANKRD16 ANKRD23 ANKRD36 ANKRD42 ANKRD44 ANKS1B ANO6 ANXA5 AP1M1 AP3S2 AP4M1 AP5B1 APC2 APH1B APOBR APOC2 APP AREL1 ARFGEF3 ARHGAP1 ARHGAP30 ARHGAP44 ARID5B ARL3 ARMH1 ARRDC2 AS3MT ASH2L ASPHD1 ASXL3 ATAD3A ATG13 ATG14 ATG16L1 ATP10B ATP10D ATP5F1B ATP6V0A2 ATXN2L AXIN1 B9D1 BAG4 BBIP1 BBX BCL11B BCL7C BCL9L BCLAF1 BDNF BECN1 BIN1 BIN3 BLNK BMP1 BMPR2 BOLA2 BRCA1 BRI3BP BRPF3 BTBD1 C19orf25 C1QTNF4 C6orf89 CA11 CA8 CABCOCO1 CACNA1B CACNA1C CACNA1I CACNB2 CALN1 CAMK2D CAMLG CARF CASP2 CASS4 CATSPER2 CC2D2A CCAR2 CCDC134 CCDC158 CCDC24 CCDC43 CCDC6 CCDC62 CCDC92 CCNK CD14 CD2AP CD2BP2 CD33 CD38 CD47 CD55 CDC123 CDC27 CDIPT CDK10 CDK2AP1 CEBPZ CEBPZOS CELF1 CFAP74 CHGA CHMP1A CHRNE CHST12 CIAO1 CIAO2A CIRBP CKAP5 CLASP2 CLCN3 CLEC11A CLEC19A CLN3 CLP1 CLU CNIH2 CNKSR1 CNNM4 CNOT1 CNOT12 CNOT7 CNTN4 CNTNAP1 COA8 COL20A1 COPA COPE CORO1A CPLX1 CPSF7 CR1 CRCP CRELD2 CRLS1 CRTC1 CSMD1 CSRNP3 CSTPP1 CTF1 CTNNA2 CTNND1 CTSH CUL3 CUL9 CYP27C1 CYP2D6 CYP7B1 CYTH1 DAGLA DCC DCLK3 DDHD2 DEDD DEF8 DEMA1 DENR DESI1 DGKQ DHX37 DLEU7 DLG2 DLGAP5 DMTN DNAH10 DNAJA4 DNAJC18 DNPH1 DOC2A DOCK2 DPYD DRC4 DYRK1A DYRK3 EFEMP2 EFNA5 EGFR EIF1 EIF2AK4 EIF2B2 EIF3C EIF3D EIF3G ELK4 ELL ELOVL7 ELP3 EMC8 ENTPD5 EP400 EPDR1 EPHX1 EPHX2 EPM2AIP1 EPN2 EPOR ERBB2 ERBB4 ERCC8 ERGIC1 ERV3-1 ESR1 EXD3 EXOC4 EXOC7 EZH1 FADS2 FAM114A2 FAM117B FAM151B FAM47E FANCA FBRS FBXL20 FBXO2 FBXW11 FCER1G FCF1 FCGR2C FCHSD1 FERMT2 FES FGF11 FGF20 FGFR1 FGFRL1 FKBP10 FLRT1 FLVCR2 FNBP4 FOS FOXP1 FRMD5 FTCDNL1 FTL FURIN FUS FUT9 FYN G2E3 G6PC3 GALNS GALNT10 GATAD2A GCAT GCH1 GDF15 GDI2 GFAP GFPT1 GFPT2 GIGYF2 GIN1 GJD2 GLB1L2 GLCCI1 GLOD4 GLYATL2 GMEB1 GMPR GNE GNG2 GNL3 GOLGA4 GOLGA6L4 GOLGA6L9 GPATCH8 GPBP1 GPM6A GPNMB GPR141 GPR65 GPRC5B GRB2 GRN GSDMB GSTK1 GYS1 HAPLN4 HAT1 HCFC2 HDAC2 HDAC3 HDAC5 HERC1 HIBADH HIP1R HIPK2 HR HS3ST5 HSD17B1 HSPD1 HYCC1 HYKK IAH1 ICA1L IFT52 IFT57 IFT80 IGSF10 IGSF3 IGSF9B IK IKBIP IL34 IL36R IL7 IMPG2 INAVA INO80E INPP5D INTS12 INTS2 IQANK1 IQCE IQCK IRF3 ISYNA1 ITGA2B ITGA8 ITGB1BP1 ITPK1 ITPKB ITPRIPL1 JAK3 JAZF1 JPT1 JRK KANSL3 KAT5 KAT8 KCNB1 KCNG2 KCNIP3 KCNJ3 KCNK4 KCNQ5 KCTD13 KIAA2013 KIF21B KIF5A KLF12 KLHDC9 KLHL21 KLHL26 KLHL7 KMT2E KMT5A KMT5C KNOP1 KNTC1 KPNB1 KRABD5 KTN1 KXD1 L2HGDH LAMTOR4 LAT LCMT2 LCORL LETM2 LIG1 LILRB2 LIN9 LLGL1 LMAN1 LMAN2L LMF2 LPXN LRP4 LRRC14 LRRC24 LRRC25 LRRC37A LRRC37A2 LRRC43 LRRN3 LSM1 LSM14B LSM7 LTBP3 LUZP2 LYSET LZTR1 MADD MAEA MAIP1 MAL MALSU1 MAP1S MAP4K4 MAPK1IP1L MAPK3 MAPRE2 MAST3 MAU2 MBD3 MBLAC2 MBOAT7 MCCC1 MCHR1 MDK MED10 MED12L MED13 MED19 METAP2 MEX3C MFAP3 MFAP3L MGAT1 MICALL2 MICU3 MIEF2 MINDY2 MIPOL1 MLH1 MLX MLXIP MOB3B MOBP MOV10L1 MPHOSPH9 MPP2 MRE11 MROH1 MRPL11 MRPS23 MRPS5 MRPS7 MS4A4E MSL1 MTCH2 MTHFS MTRF1L MTRFR MVB12A MVD MYBBP1A MYO15A MYO1C MYRF MYT1L NAGA NAV1 NBEAL1 NCAPD3 NCK2 NDFIP2 NDRG4 NDUFA13 NDUFA2 NDUFA6 NDUFAF7 NDUFB3 NDUFS2 NDUFS3 NEGR1 NEK4 NELFA NENF NFATC2IP NGEF NHSL1 NIN NKAIN4 NMD3 NME8 NMI NMT2 NOL12 NOL9 NOSIP NPM3 NR1H2 NSF NT5C2 NT5DC2 NT5DC3 NTM NUP160 NUP42 NYAP2 OARD1 OCEL1 OGFOD2 OSBPL2 OSBPL3 OSBPL7 P2RY12 P2RY14 PACS1 PAIP2 PAM PARK7 PARP10 PBRM1 PBX1 PBX4 PC PCCB PCDH7 PCDHA10 PCDHB5 PCDHGA6 PCDHGC3 PCGF3 PCGF5 PDCD4 PDE6D PDE8A PDIA3 PDLIM2 PEX13 PEX19 PEX7 PGAM5 PGAP3 PGBD5 PGPEP1 PGS1 PHACTR2 PHF21A PHF5A PHLDB3 PICALM PIGT PIK3R2 PILRA PITPNM2 PLAAT3 PLCH2 PLCL1 PLEKHA1 PLEKHA2 PLEKHH3 PLEKHO1 PLPP5 PLPPR2 PLXNA4 PLXNB2 PODXL POFUT4 POLR2A POLR2G PPARGC1A PPCS PPIF PPIL1 PPIP5K2 PPM1E PPM1M PPP1R13B PPP1R15A PPP1R16B PPP2CA PPP2R3A PPP3CC PPP6R2 PRKCZ PRKD3 PRLR PRMT1 PRSS3 PSMC3 PSMD6 PTK2B PTK7 PTMA PTN PTOV1 PTPMT1 PTPRF PTPRJ PTPRT PTPRU PYGL QPCT QPRT R3HDM2 R3HDM4 RAB11FIP3 RAB21 RAB29 RAB5B RAB8B RABEP1 RABEP2 RAD51B RAE1 RANBP3 RANGRF RASA1 RASA3 RASGEF1C RBCK1 RBM26 RBM47 RBMS3 RBX1 RCBTB1 RCC1 RCOR2 RERE RETREG3 RFLNA RFT1 RFTN2 RGS6 RHOH RIMS1 RIN3 RIPOR3 RITA1 RMDN3 RNASEH2C RNF38 RNF40 RNFT1 RNPS1 RO60 RORA RPA1 RPL23 RPL27 RPL8 RPRD2 RPRML RPS17 RPS6KL1 RPS9 RTN4RL1 RUNDC1 RUNX3 RUSC2 SAP30L SAR1B SAXO4 SBNO1 SCAF1 SCARA3 SCFD1 SCIMP SCRIB SEC22B SENP7 SEPHS2 SERHL2 SERPINF1 SERPINF2 SESN2 SETD6 SETDB2 SEZ6L2 SF1 SF3B1 SFR1 SGF29 SH2B1 SH3GL2 SH3GL3 SH3RF1 SHARPIN SHISA7 SHISA8 SHMT2 SIGLEC11 SKI SKIC8 SLC13A3 SLC24A4 SLC25A17 SLC25A21 SLC25A38 SLC2A4RG SLC33A2 SLC39A13 SLC45A1 SLC4A10 SLC4A7 SLC6A16 SLCO4C1 SMG6 SMIM45 SNAP91 SNORC SNRPD2 SNX19 SOCS4 SORBS3 SORCS3 SORL1 SPARCL1 SPATA2 SPATA2L SPATA33 SPATS2L SPCS1 SPG11 SPI1 SPIRE2 SPNS3 SPPL2A SPTBN2 SPTSSB SRA1 SREBF2 SRF SRPK1 SRPK2 SRR SRRT SSBP4 ST3GAL3 STAG3 STAMBP STARD3 STAT3 STK39 STMN2 STMN3 STRC STX1B STX4 SUCNR1 SULT1A1 SULT1A2 SYNPR SYS1 SYT12 SYT17 TAOK2 TBC1D30 TBC1D5 TBC1D9B TBK1 TBKBP1 TBL3 TBX6 TCAP TCEA2 TDRD7 TECPR2 TEF THOC7 THSD7A TIMMDC1 TIPE1 TIPE3 TLR9 TM7SF2 TMA16 TMED2 TMED3 TMEM120B TMEM131 TMEM135 TMEM219 TMEM259 TMEM62 TMX1 TNFAIP2 TNFRSF13C TNFRSF14 TNIP1 TNPO2 TNPO3 TOMM40 TOX TOX3 TP53 TP53BP1 TPCN1 TPGS1 TPRKB TPST1 TRABD TRANK1 TRAPPC1 TRAPPC14 TRAPPC3 TREM1 TRIM14 TRIM35 TRIM9 TRPM4 TRPM7 TRPT1 TRRAP TSEN34 TSPAN14 TSR1 TSR3 TTLL1 TUBG2 TUBGCP4 TUBGCP6 TUFM TXNDC15 TXNL1 TYW5 UBAP1 UBE2B UBE2R2 UBR2 UFC1 UFM1 UNC13A UNC50 USP21 USP6NL VAMP4 VANGL2 VASP VAT1 VEGFB VPS13D VPS37B VPS37C VPS45 VPS51 VPS9D1 WBP1L WBP2 WBP2NL WDHD1 WDR12 WDR73 WDR76 WDR81 WWOX XPNPEP3 XPO7 XPOT YIPF2 YJEFN3 YLPM1 YPEL1 YPEL3 YPEL4 YY1 ZBED4 ZBTB4 ZBTB48 ZC2HC1A ZC3H3 ZCCHC8 ZDHHC5 ZFC3H1 ZFTRAF1 ZFYVE21 ZKSCAN1 ZMAT2 ZNF112 ZNF117 ZNF138 ZNF180 ZNF202 ZNF232 ZNF234 ZNF235 ZNF273 ZNF276 ZNF281 ZNF285 ZNF34 ZNF385C ZNF394 ZNF425 ZNF45 ZNF506 ZNF557 ZNF561 ZNF652 ZNF653 ZNF664 ZNF668 ZNF688 ZNF7 ZNF737 ZNF785 ZNF823 ZNHIT2 ZSCAN2 ZSCAN21 ZSCAN29 ZSWIM6 ZYX ZZEF1
Column: media-2.xlsx-Table10_MR-Unnamed_6

Paper: PMC11908325 (part 1 of 2)
